Source: Rummagene, which extracts columns of genes from supplementary tables. Genes are given as human symbols even where the study used another organism, and not in the table's order.

Genes (1107): NTAN1, CHRDL2, AMPD1, GPN1, MAP7, P2RX5, CABP4, UBTF, HPS4, ACOT11, STAB2, ARMCX2, ADARB1, SYCE2, GPX1, AZIN1, BRME1, HSD17B7, ATRX, DAG1, C22orf31, LSM14B, PHF2, TRAK2, OLFM4, GYG2, AFF2, E2F5, DUSP2, IGFN1, DPH6, ZNF121, ESPNL, USF2, EFCAB6, RTN4RL1, TTC32, ZNF43, ZSCAN16, CDKN2C, CDK5RAP2, DCAKD, DDX60L, HEPH, ID2, TLN2, PDE10A, CFI, HYDIN, TMEM88, STAG2, YPEL5, CBX2, PAIP2, SLBP, ZNF765, RAB17, WRNIP1, COPG2, LEKR1, DMRT2, GLT8D2, FOXRED2, RBM17, RPUSD4, SAXO2, DMRT3, SP7, ANXA6, CLU, PPP1CB, HDGF, ATP5MG, GCA, PHF14, MCM9, ZMYM5, BDH2, MSC, RNF186, TOM1, NEMP1, RFX5, XKR8, ADNP, DHDDS, NT5DC1, ZNF549, MSH2, BTC, C18orf54, ABRAXAS1, APP, IFT52, ZNF684, SLC4A1AP, JMJD1C, ERC2, KLHL27, POU4F3, DCAF1, ATXN10, SLC45A3, TRAPPC6A, BCL2, ZNF664, PRSS41, SLC38A4, ARNT, RHOBTB3, ZC3H4, TGFB3, ENHO, ZBED5, AKR1C4, CDCA7L, UBE2QL1, OSBPL6, PAK1, FOXRED1, UCN, ATG16L2, ALDH3B1, PNMT, RAB42, ARL6IP6, CYFIP2, TXK, ZFP91, TMEM8B, SYT6, LRATD1, NFIC, RAD54B, BAG1, LDB1, CEP128, C11orf65, RASA3, MYRFL, SERPINI2, LRP1, ADAMTSL1, SMAD9, PSMD4, TADA3, HNRNPH3, TNFRSF1B, PECAM1, ZNF551, ANO8, OSGEP, COQ7, HMGN5, RBM44, NFRKB, RNF157, PIAS4, BAG6, ST8SIA4, TIA1, AKR1C1, PGM5, ZC3H14, ADAMTS17, LCE3C, SCML4, RNPC3, CFAP410, RHNO1, POLD2, ZNF304, ROR2, PMS1, BMP7, SS18L1, LTK, BEX4, NIFK, IP6K2, ZMAT2, TBL1X, PCMTD2, VIPR2, DTNB, MARCHF3, RBM43, ZNF100, BMP2K, PPIL6, CIT, GLT1D1, HNRNPL, KCNT1, EIF4EBP2, CMTM2, CMC4, ZKSCAN3, LIN9, C5orf63, ARID5A, R3HDM2, N4BP2, TMEM120B, RNF212, CYYR1, SMAD4, PPIG, RCN2, PRTG, FBXW2, PTGR2, POU5F1, MRPL33, AMOT, CAMK2N2, MYLK4, TTC12, UGT2B11, PCBP2, MEAF6, ZBTB39, PPP1R35, VSIG10L, CPVL, ACTR8, PHC1, ZNF230, SRGAP3, ZNF442, NPEPPS, CAMK2A, HNRNPA3, PECR, SLCO5A1, ENPP5, IL31, MIIP, TGFBR1, BRD8, KCNH1, DHFR2, RBMX, UTP11, CEP44, BORCS7, DGLUCY, SUMO2, PMCH, IRS1, COL19A1, H2BC18, SLC7A8, IL20RA, PHOX2B, ARSD, ZNF813, DPM3, CPA1, BMPR1A, MRPS16, TCAIM, LIPT1, LIAS, EZH2, IDI1, FAXDC2, SELENOH, RTRAF, TRIM9, ZNF627, MPP4, NHLH1, ZNF311, MRPS31, TCEA3, TXNRD3, RABL2A, SNRPE, FBXL6, PRPS1, SEZ6, CTNND1, CHDH, CLDND2, ACSM5, EIF4E3, NPEPL1, SDHAF3, ATF7IP, RANBP3L, NUDCD2, GOLGA4, CDK4, C6orf118, ZSCAN5B, DAPL1, ANKMY1, BLOC1S1, FAM227B, MTARC1, LGALS9C, H3C12, ZNF714, NOTUM, CYB5A, FAM161A, CCDC97, MTCL3, QNG1, MRPS18B, ZBTB1, KIF5C, WAPL, NTRK3, ZNF728, FUBP1, ASIC3, FKTN, CSTF2T, IRF2BP2, CARHSP1, FOSL2, PRDM2, CCDC14, BEX2, UNC93B1, PAX4, CCNT2, PARP2, COLQ, UBE2D3, TAF4B, SLC26A9, TOGARAM2, STRADB, TAF8, C5orf22, C10orf67, CPA5, CIMAP3, GRIP1, PXYLP1, CALB2, HOXB3, OLIG1, DMRTA2, IMPDH2, EIF4E2, HTRA2, ZNF658, UTS2, HNRNPLL, ARHGAP8, CSTF1, WASF2, BTG3, PRSS56, ZNF146, AMN1, ARSI, PHYHD1, PROSER3, AVPI1, UBXN1, ZNF630, SNAPC1, SANBR, ERI2, DPYD, SLC40A1, TLR1, YAF2, MACROH2A2, TSHZ3, ITGB2, IL17RD, EVC2, CDC5L, GATD3, EFHC1, ZNF740, FOXN2, DENND5A, CREB3L4, ZNF701, ACSL6, CRIP3, AK5, OTOG, SVBP, PSTK, SSR4, MSL3, MAP1LC3C, TMEM106C, PAOX, ZNF77, SAT2, RCHY1, ZP4, SCRN3, DHRS12, PLEKHS1, RAB3C, CAMSAP1, RGS4, ZCWPW1, MICAL1, YOD1, FAM209B, PLPP4, WNT9A, BCL2L12, SCD, FZD5, ZNF485, DNAJC14, MIA3, C1orf216, TPR, SLC16A10, ALYREF, ZNF347, KDM3A, GCSH, RLN1, SLC6A12, SNX21, CAPRIN1, MSX2, ATP1B4, WIPF3, COCH, DEAF1, SULT6B1, MXD3, PAN2, EFHB, AKAP17A, FASTKD1, ZNF354A, SLC25A29, SLC49A3, OTUD7B, ARHGEF3, PCBP3, NUP133, TRAM1L1, MIDEAS, MDC1, CHEK2, SHANK2, DENR, ZNF567, UHRF1, CDC23, MTUS2, MIS12, SUPT4H1, NUP153, STX1B, THAP9, DTWD1, TMEM54, CRPPA, NCBP1, KIAA0408, RUNX2, YWHAQ, ZNF250, MACROD1, IL4, AMPD3, SLC44A3, CTC1, ACOT4, SETDB1, FAM90A7, FRS3, DHFR, PLK2, CDC42, PEG10, G2E3, HECTD2, ZNF155, RPS16, MRFAP1L1, PAAF1, SPIDR, ICE1, LPAR6, SAFB2, NDUFAB1, TMSB15B, TIGD1, SPART, PGBD4, PTGDR, ACBD5, SMC3, ZBED1, ZNF197, FAHD2A, PTMA, OSM, SAMD13, ZNF426, TTC33, HNRNPK, ZSCAN25, XRCC1, TANK, EXOSC9, SNX16, PARP1, SKOR1, SLAIN2, FRK, FHIP1A, ARHGEF26, GEMIN5, HS6ST1, SEPSECS, RPL15, FAM216A, ZBTB33, RGL3, FOXO1, AKIP1, MAPK8, WDFY2, CBX3, SIK2, RASD2, IAH1, SMARCA2, JMJD7, HSD17B11, DNAJB5, BAZ1A, KIF2B, TRIM63, PBX3, OSBPL7, PDCD2L, IRGM, NET1, TRIAP1, EBP, EN1, ZNF287, NUP62, RPS3A, TSHZ1, ZNF681, SIRPA, ZNF232, ZNF672, ERAS, ELAC2, EVL, COX6C, PRKN, CCNI, DZIP3, SRP9, KLHL2, RMND5A, CCDC40, BSDC1, EIF2B2, RPL36AL, MYO7A, RPL6, SORD, IFT88, NTF3, SPATA9, TMEM138, HACD3, MAGOHB, ALPL, CNN3, ATP8B3, DUSP26, EEPD1, GALM, TET2, DDX46, CFHR3, SMIM45, DNAAF4, SETD6, TMEM209, ATRNL1, ZNF670, ZNF510, IMPA2, RANBP9, CASP9, EHHADH, CADM2, GAB3, ERMARD, ZNF35, RPL10A, ZMAT5, NRM, IL4R, SP4, NMRK1, CCDC66, KIAA0586, TTF1, MECOM, HDAC6, ANGPTL2, IL17RB, RBM4B, NT5M, NUDT10, SOWAHA, TRMT10C, KIF26B, PDAP1, INTS2, SRSF5, PLEKHO1, RCAN2, DNAAF2, EIF3M, MACROD2, NNAT, ACVR1C, RSL1D1, DSE, ISOC1, CCNG1, ZNF691, EVI2B, MOB1B, GAMT, ZNF703, ZNF85, MAPK6, EHMT2, ADRA2B, LPXN, SMARCA5, HDX, IDH2, TLK2, NEU4, PARP16, SUSD4, PFDN4, POLR3GL, GIN1, AKR1C3, WNT10A, DYRK1A, HNRNPA1, SCN1B, ZNF397, ZNF180, NCKAP5L, CATSPER3, KIAA1586, ZCCHC18, SGF29, MMD, AGPS, VSIG8, DYNLRB2, CKMT2, AQP11, MNS1, RPS24, AOPEP, CENPH, GBP5, EPHB4, TANC2, DAPK3, UBE3D, DIP2C, FIGN, POLA1, TDG, ADAM21, OR7A10, CEP162, COMMD5, LNX2, ZNF24, KIT, GADL1, KLHL23, PABPC3, RPL21, ADAT3, DCLK1, HTRA3, TMEM109, IMMP2L, GSR, RAD52, PCDHB12, TRIM50, GPHRB, E2F2, PIPOX, CYP39A1, COX18, FPR2, RPP25L, H3C1, H1-4, FBXW10, PPP2R1B, DRG2, KBTBD3, FANCL, CPSF3, YBEY, ARHGAP30, UQCC6, MRPS27, GDF1, ARHGAP6, FUNDC2, HNRNPA1L2, PER2, NRL, ZNF527, UXT, CYB5R4, STON1-GTF2A1L, FDXR, MARCHF9, DBI, HSF2, RDX, PTPN22, GOLGA7, ANKRD18A, LRRC61, ZGRF1, SALL1, CCDC15, RPA1, HMGN1, C1orf105, SINHCAF, QSER1, NLGN4Y, H2AB3, OBSL1, C3orf18, TCEAL8, PAQR4, TTLL1, RPA2, GGA2, MGME1, SLC5A12, ECH1, RPS6KA3, SIK3, TYMS, KATNA1, PHYH, CBX1, NDUFA5, SLC25A35, TCEANC2, CAPS2, POLR2E, GNG4, LSM5, NARS2, TLE4, THSD1, KRTAP12-1, AP3B2, TMSB4Y, CUL3, ACTR3B, EFNA4, DDI2, BCL9, KAT8, LRRC10B, TMTC1, KRTAP5-9, INTS8, TCEAL7, DRC12, CNOT6, PPP2R3C, RNF220, H2AZ2, ABHD5, ZNF682, SELENOP, PBRM1, ZNF254, LRBA, RPL26, TTC34, PARD3, CSF3, DAPK1, GTPBP6, ZNF766, ZSCAN12, PALB2, PNMA6A, NEIL2, ZC3H6, NMRK2, PIGM, LFNG, EMB, GTF3C5, GTF2IRD2, USP13, LRIG1, ZNF675, SLC30A3, PABPC5, SLC47A2, USF1, DMAC1, AKAP19, SERF2, TLR5, TAF12, MUC6, RWDD3, IREB2, ING3, BCKDHB, PPP1R3E, FGF22, ZNF318, FBXW10B, PRM3, ILF2, PHOSPHO2-KLHL23, AIRIM, FOXO4, FCHSD2, SLC13A2, STK26, NKAIN1, POLR1E, SPON2, BRCA1, PXDNL, SPIN2B, MEX3D, HADH, TXNL1, TMEM150C, C10orf71, U2SURP, PMPCB, METTL13, HNRNPH2, TRIM62, BRD7, CTCF, ATP8B4, ZZZ3, MCRIP1, H3-3B, EIF4ENIF1, AKAP1, RNASEH2B, CYB561A3, MRPL10, MCF2, AMER1, THRB, USP28, SPATA6, RPL17, ZNF850, FTSJ3, FADS1, TSPAN3, CPO, KCNE3, ZCCHC14, ZSCAN2, SSX2IP, CNPY4, TUBA4A, DCAF8L1, RNF43, TTC4, RADX, PER3, SNAP25, NSL1, GPATCH2L, RPL39, FAM81B, PARP11, CRIP1, SH2D7, ZFP62, FAM217B, TMEM256, CTSF, UBR7, CNP, MITF, HMGN3, ZNF608, UNC5CL, SARAF, IFTAP, KDM1A, ZNF322, SYPL2, ARMH4, ZNF430, SAMTOR, CCDC150, SAPCD2, ZIK1, CCDC183, THNSL1, RPL23A, HMG20B, TINF2, DNAI7, FSIP2, PLGRKT, SUN5, TP53TG3, ZNF20, TTC39C, AIG1, LCNL1, TARDBP, ZNF816, MCPH1, STIM2, POLM, DNAJB2, WWOX, HTR3C, GUCY1B1, IFT140, CCRL2, CALCA, RNF114, SUPT3H, PKN3, ENOX1, SKAP1, HOXD13, MCOLN3, FGF7, LYLDT1, ESF1, SUCLG2, VILL, ZRANB3, EEF2K, RSPO4, ZNF599, GPRIN1, ST13, THAP7, C9orf40, FBXO16, CCDC106, HDGFL3, KRT31, CUTA, SET, EFCAB7, LINGO2, GUSB, KATNAL2, FHDC1, BACH2, PNPLA5, NOP53, RPL29, PGAP1, MAP7D2, RIMS2, SLC25A10, TMEM218, SPRR2G, CREBZF, GABRB2, C1QTNF8, ZNF3, COX11, RPL24, CCT2, ZNF836, LCE3D, GPATCH11, OSGEPL1, SLF2, ATMIN, SFMBT1, ACAP1, KALRN, PNRC2, TRIL, XIRP2, KLRG1, CFAP44, ACAD8, NR1D2, FLRT1, ALDH7A1, SPRR2A, C12orf42, CTDNEP1, CNBP, ZNF624, MAP3K7, PCCB, CHIT1, DAZAP2, CIRBP, TRIM36, N4BP2L1, CALML4, NR6A1, DDR1, NINL, CCDC28A, PFKM, STAP2, NUDT8, ANGEL1, ZBTB17, DGCR6L, UNC13B, ARL6IP1, TCEAL1, ZNF333, AK3, POLR2G, ZNF480, OTOF, ORAI3, LHX2, GNAS, ESRRA, SLC24A4, RALGPS1, STAM, LRRC69, PNMA5, SCARB2, GZF1, PRPF38A, RCL1, HMGB3, CCDC120, DCPS, IVNS1ABP, BCCIP, KAZALD1, ZNHIT3, PCDHB4, KRABD5, COL11A2, ZNF709, PPM1D, C11orf71, NRTN, ZNF543, FXR1, RGS3, RELL1, PLEKHG7, SOWAHD, SNW1, P2RX7, NEURL1B, KDM6B, RNF166, TMEM216, DRC10, LRP3, RET, STMN1, MAP3K9, LRRCC1, SMYD3, RPLP2, SP5, LZTS2
Column: mmc2.xlsx-Down_specHC_CD56neg_vs_CD56pos-GeneName

Genes (977): SLC16A13, SMAD6, PPP1R2, RNF24, BMP1, TRIM37, STIMATE, TLN1, GABRB1, SLC2A1, SERP2, RER1, FNBP1, SP100, IL6R, ARPC5L, PRPH2, FKBP1A, FAM124B, FXN, RGP1, BRD4, OPTN, SERPINA3, PURA, SNPH, LPCAT4, AVEN, SMURF1, CBX2, ST6GALNAC3, NOVA1, MEST, INPP5J, PDCD10, SLC30A7, RAC2, LRRC8E, STC2, DCBLD1, CAVIN1, SREBF2, FARP1, KATNB1, MBOAT7, KBTBD8, TBCB, MGAT3, ICA1, EVI5, TBC1D20, TGM2, USP48, FAM186B, IPO13, PANK2, IL6, SLC20A1, POGLUT3, RAB38, UBE2E2, ETV1, AP1S2, LRP6, CXCL1, NRBF2, ST3GAL5, LY96, RAB43, CIMAP1C, CABIN1, DMAC2L, WDR1, GAPDH, JUND, SPRED3, BAG3, RERE, MFF, GNAQ, KY, OTUB2, SLC38A12, FADS6, OPN3, ELOVL1, DYRK4, OR8B8, CAMK2D, DNAJC5, CAP1, RAPH1, CEP170, BBX, C1orf115, PAPPA2, SIL1, VPREB3, OAS2, DDT, ATP7B, PCDH10, SPIRE1, STING1, DGKA, CTTNBP2, MAN1A2, SLC75A1, RGS22, JAK1, STX7, DENND3, CARS1, MRGPRG, ROM1, ATG101, SOAT2, IER3, CDA, CGN, NOTCH1, HEG1, GMDS, CCDC177, BCAS4, WASHC5, SNX29, PATJ, RPS6KA1, TSPO, TMEM14A, BCR, EDARADD, ASPG, CACNA1I, TUBB1, CSTB, ENTPD1, PCDHGA7, BORCS8, GALNT16, RIPK3, OR5H2, THSD7B, SEC16A, ARSJ, COL1A1, KLHL10, NHLRC4, NIPA1, CCL7, CCNH, CERCAM, ZRSR2, CACNA1A, UNC45A, LYPD1, MYL6, BBS9, CPLANE2, MED26, CYB561D2, PLCE1, KCNK15, KRT72, KCNG1, CC2D1A, UPK1B, DCUN1D3, PDXDC1, M1AP, OR51E1, ETNK2, TRPV2, C11orf96, CCNQ, SVIL, GPR37L1, SUSD6, MSANTD3, LRRC2, FAM107A, ABHD4, ANKRD17, TPM2, CPLX2, ZBTB21, CATSPERD, TOR4A, ACSL5, TMX4, TFPI2, TRIML2, NLK, FBLIM1, PLCB2, SH3BGRL3, RAB4B, SRRM3, SH3BP4, ZFTRAF1, RNASET2, ABCC10, GALNT10, ZNF683, DHCR24, ARAF, C1orf52, HACE1, CLDN7, ICA1L, VGF, IL37, GSK3B, ROCK1, STX1A, IRX1, CCDC125, TMEM167A, HIF1A, SPTLC2, WNT1, SLC25A25, CFAP74, FDCSP, C22orf15, LY86, PLK3, CTU1, AP2A1, LPIN1, BZW1, USP31, TCF15, ALG1, HECW1, TTC8, SND1, KCTD17, GRAPL, ASNS, NCAM2, PRKCI, MYL9, SYAP1, RHOG, PPT2, CSNK1G3, ENO1, SSR3, NT5DC3, CNEP1R1, FCRLA, LARP6, FAH, CITED4, LPCAT2, SEMA4F, TMEM151A, RYK, NECTIN2, SLFN12L, VSIG2, SYNPO, TGFB1I1, SESN2, CSRNP3, PITRM1, DNAJB14, INO80C, F2RL1, TFPI, DCAF5, GRK5, NXPH3, JARID2, CRLF2, INPP4B, ARHGAP31, SLC1A5, KLHDC10, MAP1LC3B, RIC1, OLR1, TJP1, VWA3A, MCTP2, PTHLH, ATP10A, VASP, XXYLT1, ACOT8, MYO9B, COL9A1, DNAH10, DEFB128, CACNA2D1, WDR44, ITGAV, TSC22D1, KIF21B, HMGCLL1, SPX, DDIT3, UFM1, CEBPG, HSD11B1, TRAF1, BUD31, BCHE, DCTN5, DNMT3B, CACNA1H, TMEM240, CDHR4, MBP, FCGR3A, THBS1, PTPRQ, TFR2, GADD45B, DDHD1, NKD2, VWA7, PRIMA1, AHNAK, REEP3, SLC25A17, BEX1, CTBP2, HSD17B12, RPS6KA2, ATP5PD, RAB36, PLAT, GLMP, CLASP1, GMEB2, SORBS3, ACTN1, ST7, ALG13, NKX2-3, SACK1G, PFKFB4, COL4A3, KASH5, ZNF185, NT5E, JCAD, IL18R1, LCE4A, C10orf90, ARPC1A, SESN3, STX6, TMEM165, ALDH1A3, OLFM2, FSIP1, ANK3, ANKRD11, CD36, OR6C68, PGK1, TMEM87B, LCE1C, DFFB, KRT12, R3HDM4, ZNF274, SYBU, AKIRIN1, PCSK7, SYNJ2, CALML6, RSU1, RTP2, FOXP3, NCOR1, ADGRL4, HCLS1, FOXI3, LAMP3, SLCO2A1, LTBP3, PLA2G15, CPA4, AFMID, MAP4, MEAK7, AP3D1, TMED2, CSNK1D, OBP2B, GRB10, LSS, NPTN, RIOX2, SAMD3, UBXN10, SAMD12, EIF2S2, BTF3L4, PXDC1, KDM8, PDE9A, PRG4, SEC31A, SPRY4, PCDH18, POLR3D, MAFK, SEMA4A, YTHDF1, LY6H, ABHD6, RMDN3, PLA2G4F, DEGS1, MUC2, GLI2, HLA-DPA1, GPX2, GPRIN2, CD79A, GAPVD1, TMPRSS2, DDX10, DRICH1, SLC35A4, C11orf91, CALML3, CACNA1C, USO1, MTA3, TMPRSS11A, UBE2V1, STEAP1, PEX16, CFAP157, MMP25, OGN, STK38L, CNTNAP3, LMNTD2, FLNA, OAS1, TUBAL3, KCNK3, IL20RB, DOCK5, KRTAP4-7, UAP1, SULT2A1, ETFDH, RPP25, TCF25, CFLAR, SOBP, SERP1, ADCY4, HIPK2, PAFAH1B1, ARF4, TLDC2, RASSF7, AADAC, DCN, AGPAT1, NDRG4, LDHC, INA, SNX24, CRYBB3, SAMD4A, HBZ, MINK1, CDC50A, VEZT, CRIM1, NUMB, MTARC2, NIPAL3, SYNE1, MINDY4, BST2, RASSF8, KRTAP19-4, TRIM32, MYL12B, LTB4R, OR1S1, HAP1, DSTN, ADTRP, FAM131C, HAPLN3, ACVR1B, AAK1, POLD4, SH3TC1, INSRR, NAV1, DCUN1D5, GLIPR1, PDCD6IP, WSCD2, ITM2A, SLC35A2, CNTNAP3B, LETM2, UPB1, ACSS1, PCK2, SETBP1, ARPC2, UBA5, TECPR2, EMCN, HLA-DPB1, SCFD1, SH3RF3, PPP2R5B, SRCIN1, TPD52, GBA1, NANOS1, FEZ1, PSAT1, TMEM176A, ZNF655, HIVEP1, HSPB7, STXBP1, FAP, PPM1H, EDEM3, GORASP2, OLAH, GNA11, TNFSF13B, LRRC10, CDH10, MUSK, NT5C1B, DMD, ANXA10, PPP1R13B, EREG, FGFR1, NDFIP1, AKAP11, MARK4, KCNQ3, GADD45GIP1, PRKG1, SREBF1, SERINC3, SPTBN1, HIF3A, B4GALT7, ATP5IF1, NUP210L, RASEF, RECQL, CYBC1, ZNF469, LY6K, SORBS2, MKNK2, MCOLN2, PDCD6, VPS13B, ANKRD34A, FICD, ATP13A3, IBA57, PVR, SNCAIP, HLA-DQB1, DAB2IP, PSG5, SOX17, GDF6, DAP, PXK, DNM2, GMPPA, HYCC1, NPR2, ARHGEF37, SPEF1, C19orf33, EHD3, KLHDC8A, MKLN1, FBN1, TSKU, TNFRSF10D, ACTL9, SLC22A3, CPED1, BTNL9, PAX9, MTHFD2, SHROOM3, EIF2B3, SAMD8, FBXW8, SSC4D, C4orf36, BNIP3L, IPPK, CHAC1, DHRS9, MAGED2, SLC12A6, TSPAN8, CCDC107, PHKB, IL6ST, C3orf52, C4BPA, PPP1R13L, TXNDC12, SGMS2, SAR1B, OSTC, CNIH4, LONP1, VPS37A, ACE, SPMIP5, ARHGAP29, UTF1, VEGFA, RALGAPB, ITPR2, XAF1, EBI3, AK4, SEC11C, TBCD, TMIGD2, CTPS1, TSPYL5, KCNN2, PRRX2, CCL19, KLHL6, MMP1, USP35, OR4X2, CDKL5, SCOC, WEE2, LPGAT1, SHISA4, SLC38A10, SLC4A8, PLCL1, GTPBP2, AFAP1, SPOCD1, TMEM82, SCG5, TRPC1, CD8A, DSC1, ARCN1, CLIP3, MYBBP1A, SERPINA1, ZNF365, TAGLN, PCNX2, TMEM25, RAI14, MYOF, DDX49, PML, MTCH1, NRG2, RNF41, SLC22A1, MGAM, C11orf68, CD72, YIF1B, MYOCD, CCDC24, SERPINE1, TP53I3, SFRP2, S1PR5, GFRA2, SH3KBP1, S100A3, EXD3, VIP, HCAR1, SLC41A2, RGMA, METTL5, RHOT1, WNT2B, COL22A1, WASF1, GALK1, ONECUT2, NPTX1, REEP2, AEBP1, SLC22A23, CCN1, PDLIM1, ZDHHC18, NID2, STAT3, UBR2, NMNAT2, TGFB1, G6PD, SPANXB1, TAPBP, CXCL6, DESI1, IL1RAP, ENTREP3, CD55, ZFP64, CDC37, C8orf48, PDE4A, MBTPS2, CD9, ATF4, RNF39, RAB3GAP1, IMMT, ARAP1, SZRD1, EFNB1, TMEM154, ATP6V0C, GOT1, IGSF9B, HELZ2, VKORC1L1, KRTAP6-1, FBXO36, LOX, RNASE2, KRT17, HAPLN2, APOL1, LPAR5, GALNT1, TERF1, TEX22, GYG1, PDK1, PLD1, KLC2, MYRF, MOGS, YIPF5, IARS1, ART1, PLOD2, PRSS1, RPN1, NHS, RASA4, SPMIP8, PAWR, FAM20C, HTR1D, KIR2DL4, ANKRD13B, MR1, CSH1, MYO10, ZP1, PKIG, RPS6KA6, CLDN14, APOLD1, CLCF1, SLC35E1, IL1RAPL1, NYX, NENF, VSIG1, ADAM12, PTDSS1, RAP1GAP2, SH3BP5, UHRF2, GLIS3, EVI5L, SPRY1, PHLDA1, CDHR5, PTCH2, SLC39A14, SPOCK1, DIPK2B, ITIH3, MAT1A, DVL1, LAMC1, SPATA6L, DCTN6, DCSTAMP, MPV17, AGPAT2, PDLIM5, PKP3, NPAS2, ZNF226, CYP26C1, SPRYD3, TANGO2, FHL2, SLC23A1, GDAP1L1, SLC67A1, GOLGA3, CTSE, PLEKHM1, ZBTB7A, NEK7, MYADML2, NOX1, BLZF1, OR2AG2, TRPS1, QDPR, EPB41L1, ESM1, RBBP5, EMX1, ATG12, PNCK, RTN4RL2, DLX2, PGC, RAB3GAP2, MAVS, GBP6, CHRM4, COLGALT1, FZD8, CALD1, SPATA31H1, SOX6, FRMD1, CADPS2, LRRC42, MLPH, MSI1, COPE, PAQR3, SMAD5, TOMM34, LPP, BPI, ECHDC2, CNTNAP4, RTCA, CHIC2, RBFOX2, PAX5, IPO5, UBFD1, ANKRD30B, GLIS2, IKBKG, ACOX2, MMP12, XPNPEP2, GIPC1, CDH1, SLC5A3, SELENOS, AREG, UBAP2, SLC7A14, ME3, YWHAZ, LRRN2, ANXA1, BLTP3B, SCGB1C1, LGMN, TPD52L1, MLF2, PCYT2, JHY, PPP3R1, TNF, VTN, LGR5, GPR39, LRRC8C, NPAS1, IL1R1, SLC16A3, GJB5, TMEM234, STEAP2, EXOC3L2, HMX1, L1TD1, RAB2A, LUZP2, PROSER2, GJD3, CLDN25, FMNL2, POU3F1, ADCY6, PRR15, SRPRA, RSPH14, ME1, PDE1A, GPR4, THEMIS, HEATR4, PIWIL2, AACS, ABR, PTP4A1, LIMS2, MT1B, MSMP, ACTL8, MAP4K5, ASIC4, ETNK1, CFAP36, NCKIPSD, EIF3B, SIGLEC14, SEMA5B, SEMA7A, XYLT1, ART5, LARP1B, FOSL1, SERPINE2, CLMB, CSGALNACT1, TFG, TNFAIP6, MPZL1, KRTAP12-3, RBMS2, SLC25A12, NFS1, C11orf87, DHDDS, VPS29, SLC17A5, ITPRID1, KRTAP21-1, FBXL19, GSTO2, HEATR5A, TFE3, SPRY3, UNC13A, CTIF, GARRE1
Column: mmc2.xlsx-Up_specHC_CD56neg_vs_CD56pos-GeneName

Genes (896): ARL4A, MSLN, ZNFX1, PCDH11Y, PRELP, CHST7, PTP4A3, UQCC1, MTMR3, PLEKHM3, PACS2, GPR34, SCHIP1, ACSM1, ZBTB40, UGT2A2, GMIP, CADM3, HES2, PDGFB, ZNF443, CSAG3, ZCWPW1, IQSEC1, SLC38A3, NCBP1, RAF1, PRPF31, MAPK1, OR1B1, TMEM8B, APOA4, ZNF585A, ZBED4, GATA4, C5orf15, UBR4, MATN3, NSD1, TSC22D3, ZFR2, COL24A1, DDX23, PPP1R14C, MLXIP, DTX4, CASKIN2, SCAPER, ANXA2R, ATXN8, SERPINA11, FRG2, TM7SF2, EFHD1, AGAP2, YBX1, PSORS1C2, ANKLE2, MYOC, SLC24A1, GAB2, KIAA1143, SPTB, STARD13, DGAT1, SSTR2, MAFG, GPR108, DYNC2I1, ARMC5, ACTR3C, PCED1B, MACF1, HBG1, CEACAM3, SLC24A2, ACAA1, ABCD2, PLXNA4, HSP90AB1, PCSK5, SECISBP2L, LMAN2L, CCDC34, ABITRAM, HACD3, CD34, PRIMA1, AFF4, RPL10, BCAP31, JUP, VAX2, REG3G, ZNF425, WASHC4, AIPL1, TLE3, COL8A2, DCAF12L1, TBC1D23, IZUMO1, ANKRD55, FGA, TDRKH, KCNJ15, TBC1D2, TSPYL6, BFSP1, ISM2, YLPM1, SLC17A6, KIF2A, KCNN4, BAIAP2L1, COX7A1, ARMH3, EVA1B, WDR55, MYO15B, MED1, NLRP8, PIGQ, OR5P3, IFT43, RTN4, CABCOCO1, CYP2E1, MRPL30, CNIH3, DOK6, FAM174A, LZTS1, SLC2A1, CYREN, MAST3, PRIMPOL, CLPTM1L, CPLANE1, ZNF672, LYPD3, APBB2, LMBRD2, DCAF8, ZNF317, NAA35, ZNF684, DRD4, DDX4, CACNB2, NKX3-2, ACSL1, ASB9, CYBRD1, CDC42BPG, CAMSAP2, MEGF6, BFAR, RNF183, TMEM229B, MVB12B, KLHL6, CUBN, SNX10, PADI2, SIRT1, EYS, KMT2A, SYNPO, PYROXD1, ANKRD29, PSME4, CCNE1, MSRB1, BAIAP2, PWWP2B, ARFGEF3, ZBTB16, KLHDC9, TMEM231, DIP2C, CNTN2, FKBP1A, FBXW7, PCDHB6, NGDN, RBM33, SUN5, NR5A2, TMEM131L, EXTL1, RGS9, EVC2, PLA2G2D, SYK, CTNNBL1, ZNF547, LRP4, AMELY, RSPH1, CAMK2B, GIMAP8, ADGRF1, RNF145, DRAM1, LRP5, MROH8, RPS12, TMEM53, BUD23, SASH1, RET, SERPINA9, OR1C1, GRHPR, ZNF460, OR2L13, SLC4A5, OR6K3, GSN, PRKAR1A, IL24, RYBP, PROC, MEGF9, KIAA1217, OPRPN, PHF23, LMF1, ZNF682, UNC5B, SPAG8, CD63, OR4D6, UBQLN3, XPO5, PPP4R4, VPS33A, PDE8B, ZNF735, SETD3, RNF180, C16orf46, PHOSPHO1, BTBD7, LOC100533997, HPSE2, TMEM255A, PMP2, TCAP, SCLY, MACC1, TRPM3, SERINC4, OBI1, APC, CLTCL1, RIPOR1, DUSP9, AOPEP, ZNF584, CD80, SESN1, ATP1A1, WDR37, DENND2C, CLASP2, SAG, ZER1, POU2F1, MORC4, LEFTY2, HUWE1, ZNF24, MICU1, NAPSA, MED21, ZNF596, KDM4B, LIM2, FAM24B, GDA, ANKRD28, FRYL, VSIR, LRRD1, MAP4K3, SNCA, FHIT, TBC1D28, SCN7A, SLC22A15, FRAS1, SIGLEC8, RIBC1, TSNARE1, RIT1, CCDC181, PICALM, PRLH, RFT1, MXRA7, ADAM32, ACKR3, SHISA6, PCNX4, VWA5B2, IGSF5, CYP7A1, OLA1, SEMA4B, PURG, NDUFV3, BAIAP2L2, PCARE, HERC6, HERC2, KRT81, DPP8, GABRR2, ANK1, KDM1B, TLR6, ZNF280D, TIPRL, PTPRS, KISS1, C12orf42, WNT9B, ADAMTS16, TPTE, NTM, DNAH5, COX15, WDR77, GIPC2, SLC4A1, EPM2A, KLLN, TUFT1, RUNX3, KLHL21, RIGI, CLCN7, TAGAP, RAET1E, NECTIN3, MAPK4, ZNF512B, C1QTNF9, C19orf18, IQCJ-SCHIP1, ZNF528, CDC34, PEA15, ADRA2A, PYROXD2, FBXW4, ANKEF1, GREB1, PRSS33, ABCD1, AQP9, TBC1D22A, WNT5B, TMEM170B, PSPC1, INHBB, SAMD4B, ELP6, ZFYVE27, SENP2, WDR33, MMP15, SYNE1, HOXB5, ASTE1, PTPMT1, DRC3, GPR139, CLNS1A, NCKAP1, IGFL3, TMUB2, SHISAL1, KRT6C, RPRD1B, NAV2, IZUMO4, EPYC, TDG, TOP3B, METTL6, CFAP53, ZDHHC22, WDR26, CCDC191, CSNK1E, TEP1, SLC15A4, PPP6R3, VENTX, KIFC2, ZBTB7C, NEUROG2, STARD3, IL12A, GNRHR, ITGA3, SKIL, NDUFS1, LNPEP, FAM120A, EPPIN, TCOF1, MAPKAP1, ATF6B, TNFRSF25, SLC1A2, GPIHBP1, USP6, ASH1L, OR6X1, CXCR3, ZNF142, CERKL, INPP4B, CRELD1, ADAM29, CRYBA2, HSPB1, OR1E1, ADAMTSL2, GJB4, KRTAP9-9, LRRC27, GNPTAB, KIF5B, GZMA, PSMD10, CUL3, CMKLR1, SYNJ2BP, SCGB2A2, C6orf62, PRR14L, CRYGB, FIGNL2, KCNK9, ATG2B, FBN3, MED27, CLTC, GRIK2, PITPNA, PAF1, CLIC2, LIX1, ARIH1, CCDC117, UBE3B, TRAF4, GALNT13, NAPB, PPP3CC, SGPL1, ATG9A, MSANTD3-TMEFF1, DBN1, ARMC8, GPX3, DNM3, SLC22A5, PPP1R3F, CACNG7, SORCS1, GSX1, LHCGR, ZNF254, DPF3, ZHX2, VAPA, OR8J1, TIMP3, MRAP, TECPR2, EPCIP, KAZN, CBL, SRRM3, ZFP28, SLC36A3, CAVIN2, NCSTN, BOD1L1, SIX4, VCP, CDK5, DCHS2, PGA3, MEPE, STRA8, CTXN1, CSH1, RASSF2, LHB, AUP1, YTHDF2, CPEB4, TIGAR, GALNTL6, CDCP1, VPS13C, ATAD1, NECTIN1, BRI3, LIMCH1, KCNH7, SLC22A24, RPL23, PTPN1, C2CD2L, RASGRF1, TKFC, BAHD1, PBX4, GTF3C1, RDX, MGA, SLU7, C1orf226, MARF1, SLC38A5, FAM3B, DAP3, FBXL2, TAS2R10, CFAP144, HCFC2, NEK11, BRPF3, KIAA1671, PHLDB1, TAS2R41, GGTLC1, PVALB, DYNC1I1, GPR88, PPTC7, TUT4, GYS1, EMID1, GRIA4, SLA, KCNJ5, MKRN3, TGOLN2, OR4K14, ABLIM2, THY1, ST3GAL3, H1-6, ELN, AKAP9, LCN8, LIN54, GSTA2, ADCYAP1, GLOD4, GLYATL3, ADAMTS13, PSG1, WHAMM, XPR1, MT3, ERI2, WWC2, LRCH1, WDFY3, ADAMTSL5, PIWIL1, VSTM4, ZBTB47, KCNK5, CDC14C, ZNF845, PCDH20, PHC2, VPS35, SETD7, CRISP3, MKX, PPME1, FLG2, USP25, PDIA4, FBXL22, ABHD12B, RPS6KL1, FNDC9, FOXJ3, EIF3E, LAMB3, STRIP1, CALU, WDFY4, SPECC1L, SCX, DIP2A, MOAP1, LAMP5, GGTA1, USP11, CC2D1B, SLC6A4, RASSF3, XPNPEP1, PCM1, DST, APOC2, SCN2B, POGLUT1, FAM117B, RNF19B, OR51A4, TMEM158, TP63, PRUNE1, SOX7, MYLK, PI4KB, PDIA2, C4orf51, ZC4H2, AOC2, EPG5, NUAK1, LINGO3, ADRB2, SLC26A4, PPM1F, CILP, GARNL3, PARG, TBC1D19, SPPL2A, VAC14, HAGH, WDR3, CUX1, SLFN14, IL36G, EDAR, SYT17, ZIM3, SLC26A5, ZACN, SMNDC1, PSMD5, SYNRG, CTSZ, PIN1, NFE2L1, MIPEP, SIM1, RREB1, ANKRD34B, HNF1A, FUT6, CECR2, RXRG, ULK1, NAT8, SCAP, PLEKHS1, PREPL, FAM222B, SSX3, NLRC4, SOST, FHAD1, ZNF566, ATRX, SIRPB2, NRSN1, XIAP, PAGE2, MPEG1, TBX1, PWWP3B, FAM9C, SNAP91, BICD2, MED20, RYR2, CLEC18C, ZXDB, MFSD11, RPS26, ATG4D, NDUFB9, BEGAIN, ZNF623, TSLIG2, ZNF709, SLC28A2, NPY2R, RNF126, TNK2, ZNF345, CDC27, SGIP1, PTCD2, PDZD7, KRTAP3-2, CCDC146, ESR1, MET, CACNA2D2, PRSS58, PABPN1L, PTCHD3, BTNL3, CDH17, FLII, AKR1C1, SHTN1, PRPF8, SGPP2, STOML1, RPUSD1, LRRFIP2, CILP2, DNAI4, PPP1R3C, ITPR3, PADI1, CCDC152, UXS1, PLCG2, HABP2, ATP13A2, ABCB5, CIAO1, CRYGC, SLC13A4, PSG11, ARLN, PID1, EEF2KMT, EPB41L4A, HPCAL1, NOS2, KSR1, ATOSA, SSX2IP, GOLT1A, BCAR1, EDN2, ASNSD1, CLEC2D, NLRP3, ATOSB, CSGALNACT2, ZBTB8B, FLCN, KCNJ2, TMCC2, ZNF2, YTHDF3, ALDH4A1, ZNF865, HSPG2, RNF208, SRF, PLGLB1, IFNA7, OLFM1, CLIP4, TLR2, AK7, CDRT15, TCF20, NIT1, CYP4F11, PLEKHG5, UQCR10, RSPO2, HSD17B3, CCDC157, LRRFIP1, RPS19, UPK3A, TTC19, CCDC169, R3HCC1L, NSMF, MROH2B, HS6ST2, CPSF4, GAS2L1, MAPK9, EPN3, SOX15, HSP90AA1, EFR3A, KANK1, RRP12, ARHGEF2, DMAP1, PITX1, PCDHAC1, GPC3, RSPRY1, OLAH, PDE11A, PCDH15, TUBAL3, VSX1, FAM13B, RUNX1, FEZ2, EXOG, RND2, ATP2A2, KRT26, AIF1L, BBS5, NDN, TDRD6, NUMB, CPED1, ZMYM5, FOXJ1, TMEM192, TMEM154, BOLL, LDAH, KRT71, CUX2, C8B, NUFIP2, CFAP206, SLC41A1, CASQ1, TPM3, BTNL8, YTHDF1, ZNF214, FTCDNL1, DICER1, PLEKHG4B, ZBTB49, FBRSL1, FSD1L, PCBP3, APOBEC3H, WBP4, GLS, IFNB1, ULK3, NUDT17, NOS1AP, CYP26A1, ITFG1, EIF4E1B, DCAF17, APOA1, RTKN2, OR6N2, SLC11A2, CASP3, MTTP, E2F3, CHRNB2, NCOA6, SPTBN2, PODXL, CEP104, EFCAB11, MAP3K19, SYNPO2, PNOC, NT5C3A, CLIC4, LRRC4, DYNLL1, SLC2A8, JKAMP, SEMA3C, FAM86B2, PCDH19, CLEC16A, NF2, TMEM74, DRC11
Column: mmc2.xlsx-Down_specDMD_CD56neg_vs_CD56pos-GeneName

Paper: PMC11625291 (part 2 of 5)
